Gene lists read by software from the paper's tables and supplementary files (Rummagene). Names were converted to human gene symbols, whatever the organism studied; row order is not kept.

Genes (7): GALNT7, MCL1, PTGS1, PTX3, SERPINA3, SSTR2, TDO2
Column: fendo-13-985857.nxml--Gene_ID; fendo-13-985857.nxml--Gene_symbol
Caption: The miRNAs identified were hsa-miR-3686, hsa-miR-1299, hsa-miR-3163, hsa-let-7a-2-3p, hsa-miR-4306, hsa-miR-4277, hsa-miR-5680, and hsa-miR-296-5p ( **Table 4**)  miRNA targets for diabetes mellitus-associated genesMCL1PTGS1PTX3TDO2SSTR2cyp3a4GALNT7SERPINA3

Genes (14): ATP23, GALNT7, GSPT1, HEATR1, LTO1, MCL1, MSI2, NPBWR2, PTGS1, PTX3, SERPINA3, SLCO1A2, SSTR2, TDO2
Column: Table_3.xlsx-Sheet1-Unnamed_1
Caption: signature genes that were considered as candidate markers for type 2 diabetes mellitus ( **Additional File 3**)  Table S3: Initial examination of common and related differential genes of each microarray dataset  Click here for additional data file

Paper: PMC9424486
